Paper: PMC7365038
Source: Rummagene, which extracts columns of genes from supplementary tables. Genes are given as human symbols even where the study used another organism, and not in the table's order.

Column: v1.xml-Table_1-Nearest_gene
Genes (11): COL4A2, NBEAL1, NMT1, TSPAN14, SH3PXD2A, PLEKHG1, C16orf95, TRIM65, NOS3, TRIM47, EFEMP1

Column: v1.xml-Table_2-GENE
Genes (31): NBEAL1, DYDC2, VCAN, H3-3B, TRIM47, CALCRL, NMT1, CARF, TSPAN14, STN1, NOS3, ACOX1, GALK1, COL4A2, SH3PXD2A, EVPL, CDK3, KLHL24, TRIM65, NEURL1, DCAKD, MRPL38, FBF1, WDR12, MAT1A, UNK, ICA1L, UNC13D, WBP2, POLR2F, PLEKHG1
